Source: Rummagene, which extracts columns of genes from supplementary tables. Genes are given as human symbols even where the study used another organism, and not in the table's order.

Genes (1930): LCN9 DNAH7 NBAS MTA3 HSD17B12 TMEM238L HIF1A FBXW4 EPAS1 GAS2L3 LMBR1 TMPRSS11B TAMALIN CD109 CILP2 PPM1L PDCD10 AGAP2 ADPRHL1 NAT16 MRPL13 SAMSN1 ATAD2 CAT FHIT MISP ZNF282 AMT SYT8 KCNK4 ARSL SIAH3 DPT VN1R1 LRRC34 RARB HTR6 CACNA1F PPP1R16A TMEM117 MMP28 TNNI3 CCDC181 SUSD2 SDR16C5 NHLH1 GSKIP PLEC ERVW-1 MIER2 TUBGCP3 NFKB1 SIRT6 PHF21B RGS13 PEX10 DYNLT2 INHA BDKRB1 HPS5 DYNLT5 NAA60 KRTAP20-3 MYRIP SERPINB5 ALOX15B ITGA8 SLC12A8 ELFN2 LMNA PLXNC1 PRDX5 GTF3A CLMB AP4B1 PHIP TMPRSS6 KITLG IGF2BP3 PAK4 BTBD9 LHX6 NRXN2 KRTAP19-3 MACROD2 STAU2 ABCA5 COPS5 CALML6 IFT52 PTPRG SMIM3 METTL5 WBP2NL U2AF2 CEP85 FMN1 CNNM1 ZACN SYT16 TEK AMER3 GFAP C12orf71 PRX COL22A1 CNTN2 C1GALT1 FGD4 BTLA MARK2 EPX NAXE NUCLEOLIN SLC35A3 A1CF NFATC2 SLC17A2 DDHD2 WWP1 TPR ASB4 CCDC198 GGT1 FGF13 TTC17 DLEU7 S100A13 HSD17B4 LY75-CD302 SBK2 RBM11 DENND4A KIF15 ARFGEF1 CCDC88C BRIP1 RELCH DEGS2 KIF19 ERAP2 PRCP IL20RA NLRP6 CLCN4 SAT1 PRPF3 ESPNL DRC11 TANC2 CDH11 PANK3 ZG16B DPH6 ARMCX3 MRPL10 USP53 GRAMD1C TMC4 PCDH1 ATOH7 OR5M10 TPTEP2-CSNK1E PTPRZ1 TNS2 ZBTB38 SNX24 RAP1GAP ASAH1 MGARP LCN2 CHPT1 EHBP1 STK31 SNAPC1 EIPR1 NEK7 AKT2 ARHGAP27 MFAP5 PPP2R2D VPS53 AIRE SYNE4 SLC26A11 XCL2 RAB11A RRAGD CAPRIN2 DOCK7 OCEL1 CTDSP2 ALDH3A1 CFAP44 POR RP1 TECTA TM9SF2 WDR49 CHD8 PKP3 PTPRB THEMIS CCDC78 CCP110 KNOP1 SYCN ITGA6 PRR23E EFR3A PARP6 PEDS1-UBE2V1 IL17RC APBB2 WSCD1 TINAGL1 S100A1 SLIT2 SCAPER SENP7 HHAT ASCL3 RSAD2 HACE1 ITIH1 LY6G6F FIGNL1 RMDN1 KALRN RUNX3 CEP112 SIGIRR HMCN2 PFKL PDE6B CTSD SNU13 ADAMTS2 COL11A2 KLK11 SH3TC1 NAV1 VEZT CIBAR1 PRKG1 SUCO TBC1D25 PLPP5 HMGN3 NEK6 CLIP1 AASS LBX2 CHMP7 TGIF1 UBE3A DNAJC24 THTPA SERPINA5 SIPA1L1 MAP4 GPR83 MRPL28 ASPG RAB27B CNKSR1 BPIFB1 B3GNT3 PTPRO ACSF2 UTRN EXOSC10 RGS11 SPAG8 OPA1 ASXL2 SNX2 TFDP2 PABPC4L TSPAN9 ZMYND11 PPEF1 SPINK13 NUDT7 MTNR1B CRIP1 KCTD11 PRSS57 ATP6V1D EVI2A PODN LRRC49 ETS2 VPS13B EFHD1 PGRMC2 CDH23 C1orf210 GRIN2A COL9A1 MDFI RGS9 ACAP1 VEPH1 ZDHHC20 MINK1 RAB17 SUPT20H FANCD2 USP25 SYBU RTBDN RNF212B UCN3 SGSM2 NOL4L ZNF48 PRR4 METTL6 DCDC1 MAJIN PADI4 NNMT ZNF135 SEMA6A GABRB3 FTH1 GLS2 CCNA1 TAS2R43 OR10G4 INO80B LRBA FASTKD3 DNAH2 STRADA SLC48A1 LRRC61 GRIA2 TPGS2 IL2RB RMDN2 NDUFA7 ACP5 MALT1 CFAP92 PEG10 RHOD ALDH3B2 PRAP1 CBLN2 PDE6C MAN1C1 CTNNB1 STXBP1 CLPSL1 GRIA4 CHMP4C GALK1 PRH1 GRIN1 BCL9L PRDM6 PUS3 NCAPG SLC25A34 CALD1 C13orf46 TCEAL1 CFAP45 NTMT1 IDO1 GALNT5 ABCC1 RAB3B CATSPERT MIOS GLCCI1 ERCC3 ABCF1 DPPA4 LY6K ECHDC3 MBLAC2 ACOXL FAM171A2 C1orf87 SLC7A10 AIFM3 GET1 IGSF10 MYL5 PTPN9 CRISP1 IQSEC1 GCNT2 DIPK1C CHRNE TAAR6 OBSL1 ARL4A CSNK1E RTKN2 CCK DHRS4 ESRP2 KRTCAP3 MYOM3 PLSCR3 CHCHD5 TGFBR2 LIAT1 LPIN3 ENTPD8 AMPH IPO8 CCSAP ASAP1 ZNF469 RIMBP2 MBNL1 FURIN PPME1 TANK HAPLN1 ATAD3C ZNF347 WNT11 TVP23A TAB2 INSL5 CEPT1 GTF2A1L DICER1 SHTN1 APP RAB3IL1 PITPNA PGA5 ZNF407 TAS2R46 RIIAD1 ATAD3B PEAR1 AHRR TMEM101 TEDC1 SNRPE ARIH1 WNT10B CSN2 PITX1 MPO CCNDBP1 KRT20 IFI16 CCNG1 SPACA9 DOCK6 AKT3 ITGB3BP FUOM MAPK10 TEKTIP1 SLC24A4 MBP ECE1 TRMT112 CDKN1C CD302 KLHDC8A PPP2R5E TTLL10 CCNE2 INTU RFFL HBS1L PGM3 TNS4 MNS1 TRPM2 PLEKHG3 P2RX5 FUT2 LHFPL4 PEX5L BAIAP2 ZNF644 NOL3 HTN3 REEP6 TNNT1 SNRPG FADD TTC22 TAS2R9 DLC1 LRRC14B PTK2B ANGPTL3 TJP2 CARS2 PUM2 TRIP12 SLC16A5 EDNRB NR0B1 RTL8A ZC3H12D KIF1B CFAP70 LUZP2 PLD6 ATP10A GBP7 TAPBP SMC4 KIAA0753 ANKRD12 PPIG CGAS DNAH10 CPVL MYCBP2 PHOSPHO1 P2RY11 CCDC30 MEIS3 EPHA4 SRC CALB2 GMFG ADCY9 ACY3 MYEF2 IFT140 RSRC1 TF UACA ABCB4 GDE1 REC8 MYH2 UBAC2 ANXA7 TMEM243 UBXN6 CNMD CYP4F11 ACSF3 ENAH KLF3 ADAM7 ERICH6B INTS10 POT1 NUDT17 CCDC88B DUSP14 DSC2 GPR183 EML2 ROCK2 ADGRA1 ENTPD1 SCAF11 MAP4K1 ADGRB2 TRPV3 ADAM2 CFAP77 CSPP1 COPS9 PLEK ECT2L PIDD1 ABR PRRT1 BEST2 HAGHL PTEN ZNF3 WAC TRIQK C1QTNF6 CIMIP1 ATG2B CCSER1 CLDN8 UBE2E1 TSPAN17 FKBP1B PTCH1 UBE2U DOCK2 HRAS LINGO4 PHACTR3 HMGN1 KRTAP20-2 CHL1 ZCWPW2 PHLPP2 C11orf52 PLCH2 CLBA1 TOR3A SH3PXD2B ZMYND8 LMAN1L CIMIP2C CABP7 C2CD3 FOXP1 DHX58 PNLIPRP3 OR5M11 ADGRG1 TMEM125 SRSF5 APBB3 CRTC3 WBP1 SAXO5 ASIC4 TPX2 INTS8 SLAIN1 MTRR FAM222B ANKRD18B TTN FBXL16 PLPP2 CEP295NL SRMS STOX2 PF4 INPP5J TK2 PHETA1 AVEN ENG TBCEL ARHGAP22 P2RY13 MUC5B DRD1 TBL1X C8orf34 ABCC9 KRT72 SLC39A7 GPR87 PLA2G4F BIRC6 TIAM2 SEPTIN5 TCAF1 ANKRD13B SFRP1 NPY ANGPTL8 ARHGEF10 TJAP1 KLF7 EIF2D PRSS37 WDR33 CHRM1 PSPN SLC2A5 DENND1B PVALB GAP43 HTT TNXB TREML4 SELENBP1 VPS39 DAB2IP KLF17 TBC1D4 SLC17A3 CEP57L1 TTPAL SLC6A14 IFRD2 MED13L PAIP1 POU2F1 PSG2 SPOCK2 APCDD1 ZNF385B OCIAD2 PPP1R3B CEACAM6 ZNF597 GPR152 BEND7 SORBS2 ZCCHC7 SH2D5 TIAL1 MED23 DYSF ZSWIM2 HTN1 RXRB FNDC5 SLAIN2 RAB11FIP3 SLC25A37 TMEM128 DMTN ATP2B2 TMTC4 IGFALS LPAR6 DST PRDM2 MOGAT3 KLHL1 KANSL1L DYDC2 IFI44 ITGA2B THAP4 RGS12 ANKK1 FTO RPGRIP1 CEP43 JAK1 GRB7 RAB11FIP5 LRRC69 ATP1B1 TTC34 FNDC11 TPPP CCDC185 NIBAN2 TUBGCP5 CHD3 EFNB1 UNC45A TNN ATP6V0D1 METTL21A CCER2 A1BG MIPOL1 RNF126 AGL C2CD2 HOXA3 SMAD5 TRIM55 LGR4 TPTE PCGF3 ARRB1 PNCK KANK1 GALNT15 MLLT6 SHQ1 NUDT6 TRAK1 ABCC8 SUV39H1 CSPG5 GIP RPRD2 COL7A1 POLR1E GNAL GP1BB FSTL3 DOP1A ABCA13 TARS1 EPSTI1 STRA6 FAM3B SPSB3 DYRK1A ATP5PF PKD1 QKI IZUMO2 INTS2 AMZ1 TPP2 MFN2 GBP2 DAXX SHANK3 SERPINI2 IL40 LRCH2 RSU1 JSRP1 RAB43 PPARG ZNF41 H2BC1 ENKUR MYO9A B3GNT5 VPS50 HOXA7 IGFBP3 FLG2 CRYBB2 RNF39 VAMP5 TOR2A UTS2B HTR3B MARVELD2 NRARP CDK5RAP1 EEPD1 DNASE1 IQCE DRC9 SMYD3 GHRHR PARP10 KRABD1 KLC1 RNF212 TRIM27 FHL2 TMEM184B TMTC2 MAP3K12 SMAD4 SLC27A1 MLLT10 TRIM4 FN1 SIRAL2 PPP2R2C MNAT1 STON2 CHD2 KCNG3 COL9A3 LAMB4 JUP NR3C2 TACC2 MEST DOC2A PAXBP1 RASL10B LAS1L SHARPIN CREB1 SLC35F5 CCDC12 GDPGP1 EXOC3L4 AKR7L SYT17 TRPC3 CELSR2 KLKB1 RBBP8NL CARMIL2 PTPRE WDR19 PCCA NAPRT RRP12 MUC6 SH3BP1 RAPGEFL1 SMCHD1 ASPDH CD81 SLC2A9 EBF2 COMMD10 PCGF5 DDX54 INHBC RTKN PEDS1 RFX3 MTCL3 TP63 DOCK4 DDO PALS1 PDE4A NDRG2 NRN1L TNPO1 ZNF875 MYLK2 TRAPPC12 ACTR8 MPHOSPH8 BIRC7 LGALS8 BAHCC1 IFNL1 AP3S2 SLC46A1 KANK3 ZFYVE28 SQSTM1 ZSCAN18 CEP85L KISS1 TEAD2 TMEM61 KMT5A SRPRB KIAA0408 SEMA3C TMEM263 KIF3A CMTM4 MRPL19 NUP42 CAPZA2 PITPNM2 RIN1 C17orf107 RBFOX1 RASL11B TRPM7 DYNC2I2 LIN28A PRKCZ LCORL TRIM46 TCF7 RBM3 INTS6 NAALADL2 ITGB7 DAB2 SLC22A12 YWHAQ SEC16A OR9Q1 UBXN10 HUWE1 NF1 KDM2B KIF21A TMEM87A CCDC171 MDFIC A2ML1 ITM2C RRH CLDN14 GATA2 HOXC6 ZNF790 GTSE1 RCAN3 UBXN8 CYP26C1 SLC6A12 CACNB2 CEACAM7 DPYSL4 PRSS21 NBEA ANKRD17 SYNE1 EIF4G3 ASB14 FCHSD2 ALPI POU2F3 OR10G6 ACACA RAB37 BACH1 CRAMP1 MYL1 KLHDC7B NEK3 MUC4 GBP4 NAA15 CST6 FUCA2 VNN1 BGN OR5M1 ARID2 OXR1 SERP2 ALDH3A2 FANK1 TRPC1 ANKRD50 PEX3 HEYL TMEM204 WNK4 STAU1 FAM53A TTC12 MAPDA RHBDL2 C1orf141 TRPC5 GLYAT SYCP3 UBE2O CCDC196 HEXD TEX12 AGT ASB1 UBE2E3 ZNF205 SACK1H NCEH1 UBE2D3 TRIM39-RPP21 BTBD1 PLEKHG6 CHD6 ANLN ZNF718 ADGRF5 RETREG1 TSPAN3 CDH4 STXBP6 SPIRE2 PHKG1 REPS1 MOXD1 PHTF1 WDR26 APC2 LAMC2 C1QA IER5L CYB561 GCC1 PCNX1 HNRNPF FADS3 ENPP3 GAL3ST1 DDX10 GRHL2 GRM5 GRIK3 URAD ANO7 GNA14 TRAPPC6B TNKS TMEM62 PACSIN2 RABGAP1 TRIB2 RYR3 CCDC24 PRKAG3 SYNGR1 SCG5 TMOD3 LTC4S AGR3 CIITA MTMR4 FAF1 SGCE TAS2R3 SOX5 GALNT13 MKRN2OS TMPRSS11F SDCCAG8 PLAC8L1 NBL1 LRP6 C5orf58 RB1 NINJ1 L3MBTL1 RAB2A OR5AP2 ATP11A LYPD3 RCOR3 RGMA SGSH B3GALNT1 NDRG4 ARL6IP4 TAF1B PTGES3 NKPD1 PTPN6 SYT3 LRRC7 RBM42 SPPL2C SYNPO ARIH2 ZNF518A IVNS1ABP TTLL7 MLLT1 ELANE FXYD3 DAZL CASZ1 ACTR5 LYPD1 HEBP2 SLITRK3 ZNF280D OR10J1 ATP11B TCF4 BCCIP ZNF611 APOOL B3GNT7 DHX32 TTK KCNJ15 UBR5 ZHX3 PPP1CC STK25 CDH1 OR10S1 HNF1A ISLR2 ZNF692 PPP3CC LYNX1 ZNF565 RNF145 VWA3A SHPRH PGK2 KRTCAP2 SCHIP1 PARVG AP1B1 HDHD5 KRTAP10-6 ZFHX2 MED11 GGTA1 CMTM3 SEC23A PABPN1L SLC34A2 MYORG STATH CIMAP1D RORA HOXC9 PIEZO1 RBBP6 ACVR2A WDR7 PRTN3 CYP39A1 ORC4 PRIMPOL POU2F2 ARHGAP32 LRRFIP1 DGKQ SEC31B PLCB1 ANKRD24 DKKL1 MIB1 OBSCN NAT1 OSBPL8 UHRF1 SNX19 LY6G6F-LY6G6D SCNN1A ACER1 CCDC9B RPS6KL1 SKAP1 KCNS1 GRB10 KAZN CMPK2 CRX PTPA PLCE1 FMO1 RFX2 EPS8L3 TAS2R30 PSD3 KIFC3 ADI1 RASGEF1A SH3PXD2A CARHSP1 SCGB1A1 TSPAN31 ZNF608 EIF4G1 KRTAP21-3 NPHP3 ACHE ANK3 ADGRD1 FBN3 CFAP97D1 B4GALNT4 LRCH1 TAS2R10 GP6 CMYA5 PCDH9 SCFD1 NFASC UNC13C MAP2K5 TESPA1 MROH6 HMOX2 IQSEC3 SPEF2 GALNT4 ACAN IGFL4 FNDC3B VPS13A TBC1D19 CX3CL1 UTP20 SHANK1 MTHFS IARS2 TJP3 VSIR ALDH7A1 PLEKHS1 PIK3R4 CIDEB POLR2B NKAIN2 ADARB2 CCDC42 CNPY1 ACKR3 MXRA8 PRR14 GATB NONO TMEM232 TXNIP TSPAN16 NUDT19 C1QTNF2 GPC1 SPATA32 GTF2F2 TRAK2 SACM1L CNOT4 CYP3A7 ADHFE1 DYNC2H1 IL15 NAA30 TCF25 UCKL1 DORIP1 SBNO2 C2CD4A PPP1R18 PSMD1 IQANK1 RUFY2 ZNF793 SCYL1 G3BP2 PTPRK MBIP GUCA2B VPS35L CFAP100 KRTAP19-2 VWA5B2 EDA HIPK1 SLC6A1 GIPC1 CCNH SERPINB6 GPR55 CEP72 UBQLN3 LZTS3 RPA3 MBLAC1 ISG20 CHAD PRR7 HPGD LZTS1 TNIP2 IL12RB2 KLHL12 DHX34 MUC1 FDFT1 AGPAT3 BIK COX7B2 DUSP28 USP50 KCTD4 NR0B2 ALMS1 MFSD1 USP45 HIBADH IFITM1 PRKCH PIGG ACVR1 ODR4 RAET1L KCNQ2 ZC3H13 ZNF346 NCOA2 SEPTIN6 APOBEC3F CSNK1D ZMYM2 TLN2 PAK3 ZNF44 MLN CENPK EGFLAM PARD3 LYSMD4 RNF113A SPOCK3 ABCG8 SPATS2 SLC22A15 NINJ2 EML6 GPD1 KLHL7 PHYKPL RALGAPA1 MRC2 AMFR TPST2 AP3S1 LTBR NR2F2 SGPP2 FKBP2 NME4 GRINA PTPRN GPRC5B CIB1 HINT1 ERVMER34-1 PORCN OR6C65 CR1L PPP1R13B SYCP2 SLC26A7 MFAP2 TYK2 GATAD1 ADIRF PRTG MIER3 ASGR1 RASA2 AGRN SLC39A5 WASHC4 FGF8 RAB27A EFL1 SLC35A4 NAV3 WNK3 HMCN1 PEX1 ATP1B2 BRMS1L BLNK RHBDD1 SPSB1 MXI1 STMN1 ZDHHC23 TSLP IGSF11 KRT6A LIPI P2RX4 GNG13 IL32 EPOR KANSL3 NFATC1 VASN CDK20 NRBP1 TRAPPC5 SYT1 EOLA2 SOD3 PAX8 FRA10AC1 CPS1 RYR1 F11 MZB1 TXLNB ELF3 HSPB6 CABP2 SLC39A10 EVI2B LSS MYCBPAP TEKTL1 PATZ1 PDE4D SOX3 FRMD4A MICAL1 ERC1 LCMT2 KCNJ13 ACTG1 TAS2R5 KRT12 TTC8 WASHC3 MOBP CARD10 LRRC47 CIMIP2A ABCA8 RNF19A NFATC3 SERPING1 TM4SF19 CHRD WNT16 GINS4 RAET1E PNPLA7 SFN NEUROD4 SLC71A1 ELAC1 MAP1LC3B BMPER HLF GABBR1 CLDN20 MAGOH UBP1 CA7 SLC6A19 ENO2 TRPM3 HYDIN ARGLU1 PIWIL2 PYGO1 CFTR ELMO1 BANK1 ARID4A CORO1B CST11 CKMT2 ZNF84 SEMA4B NEDD1 AQP6 ITGAE LYNX1-SLURP2 TLR5 EXOC6 ITSN2 TMC7 NKX6-3 WDR97 C15orf40 GLOD5 EEF1E1 NKTR SLC26A9 SLCO2A1 ARHGEF1 RAB18 KYNU NADK PSG11 CRELD1 B4GALT4 GCG EXD3 NSMAF EYA4 DPF1 NSD3 LRRIQ4 SRPK2 H2AC1 ORMDL1 HOOK2 TAS1R3 PLXND1 CEACAM21 IL36R LYPD6B GRB14 CLDN6 LIPJ PRKG2 ADAMTS18 NLRC4 MEF2C GRAMD4 TMEM63A SLC15A4 RUFY3 DOK7 TRMT9B SLC35B3 RNF111 ORC5 TMPRSS7 WDFY3 MCC LRRC26 ERICH1 METAP1 TSPAN14 GALNT7 PTK6 FAT1 PNISR PPIP5K2 ATE1 NAPEPLD NAA38 COG8 GRIFIN GRIK2 KCNAB2 KLK7 ADSS1 DNAI4 HSD11B2 ARID5B DDX25 TMEM98 LYST CLDN1 SPPL2B MEP1B MEIOSIN GABRP CASC3 CCDC194 LARS1 KRTAP20-4 DUS1L MMP14 CYP3A7-CYP3A51P ATXN7 SAMD11 CELF3 ETNPPL GSTO2 PLEKHA7 TDRD6 SLC39A4 SPATA20 PM20D1 CCT8 FBXO31 SLC6A6 SIGLEC5 KCNJ16 TRIP11 TAS2R4 TSR2 ZNF438 RBP5 IFI44L PPT2 COL6A6 TRIM6 ITPA ASZ1 CSF3 ULBP3 MCM7 TAS2R31 TNFAIP8 COMMD3-BMI1 PROSER3 IDUA COLEC10 CLSTN3 BTBD3 SLC38A5 SEC62 ZNF653 WHR1 MYO1B GLIS3 LSP1 BMF CDC16 KTN1 TCF12 TELO2 TSSK4 MEMO1 PSTPIP1 KRTAP1-1 BTAF1 P2RY6 CCDC160 GALP MT1G PSME1 GTF3C3 NWD1 SCUBE2 CLIP4 PLP2 DAO GIGYF2 CSN1S1 FANCD2OS MGAT3 RUNX2 ALK PHF10 TSHB MPIG6B LY75 TWIST1 NRL TFPI PLCZ1 CTDP1 DYDC1 MIP ATG3 EIF3B CFD SEPTIN12 ARHGAP25 COL12A1 OSBPL10 CDK16 PKDREJ AFG1L EPB41L2 MAT1A RBM7 LMTK3 RPH3AL MON2 DCAF4L2 GNAS STAT1 TTLL13 PDZRN4 RAPSN MICAL2 PALM2AKAP2 IL4I1 IGSF22 NIPBL ADGRG3 NOTCH4 SPARC CREB3L3 GXYLT2 LMF1 HSD17B10 PPP1CA SNAPC3 NAA25 NXPH1 SALL2 BTBD17 NFATC4 PTPN2 NPL FAM3C CAPZA3 FBXO21 CACNG6 IFT46 ZNF275 PRELID1 SLC15A1 TBCEL-TECTA AVPR1B MAN2C1 ABHD11 C4orf51 ESRRG FAM13A G0S2 ZNF146 SKIC3 ZFAND1 BMP2K IMMP1L LPL SLC25A22 HIVEP3 CEP44 BCL3 DNASE1L2 XRCC3 NT5C1B PHLPP1 USP14 SGK2 ATG12 IRF8 EML5 LOC114841035 NEDD4L TMCO2 RBMS1 SLC26A8 NFAM1 SAFB2 INF2 KLF8 TSPYL6 UBXN4 RAPGEF5 ELMO3 GRM4 ARID4B ADAM12 SULT2B1 SRXN1 USP10 GSPT1 RANGRF DEF6 SCNN1D MIEF1 RWDD3 RAB34 HUS1B E2F5 C6orf89 FAM124B ARHGAP45 TCEA3 MEIS1 SNED1 FAM135A ICOS TRPS1 WNT10A PKP4 ERLN ALG6 ZNF577 TRIM6-TRIM34 CRYBG1 RIC8B XPR1 GPR156 SAPCD2 GABRR2 TNK1 CERS3 PPP2R5C ENTPD3 CRYGS GFI1 EEIG1 MMEL1 PGCKA1 LRCH4 TMEFF2 DDC TNFRSF12A PIK3C2G LOXL3 ADAM18 PGLYRP1 KBTBD12 SNX29 BBS9 DPEP2 GHR CHN2 PGGHG PCID2 HCCS CNTN3 HOXA4 SPATS1 DXO DUSP22 SIGLEC7 IHO1 SALL3 ACTL6A FUT3 CA3 ARSF CYP3A5 ACSS3 SLC2A14 PDC EXOC4 STXBP2 CNN1 MCF2L FANCG ACVRL1 UBA5 CYP24A1 BRCA1 IGFBP6 FMOD PHLDB2 DNAJC14 TFRC MAL2 SPINK9 KLC3 CLDN9 TLE6 SPATA3 MLKL MAP4K3 FAM217B FAM110A LTB4R SLC4A10 NIBAN3 ALG12 CDX1 CCDC154 LEMD1 ADCY10 STEAP2 ATG4D SYNRG NSD2 CWF19L1 CTBP1 SYCP1 LMTK1 PARD3B LCOR ATP13A3 APPL2 BCL2L15 SNX22 KCP SCGB1D1 NTSR1 SUSD3 AK1 PHTF2 IMMP2L TERT ARHGEF33 CHODL CPXM2 SLC16A3 C1orf198 PLEKHM3 FBRSL1 COL21A1 ITGB6 SLC10A7 TRIM39 CYB5R2 PRSS22 USP34 R3HDM1 SLC7A8 ACTR3C TPRG1 SPON2 C1orf21 CLEC1A
Column: jciinsight-7-160274-s012.txt--annot_symbol
Caption: Supplemental table 5

Paper: PMC9714787 (part 2 of 2)
